Paper: PMC8662941
Gene lists read by software from the paper's tables and supplementary files (Rummagene). Names were converted to human gene symbols, whatever the organism studied; row order is not kept.

Column: fphys-12-728625.nxml--Symbol
Caption: was applied to quantify the amplification products. The PCR primers used are listed in **Table 1**  List of primers for quantitative PCRSTIM1ORAI1ORAI2IP3R2SERCA2PMCA1RYR2P2X7TRPC1TRPM5TRPV4TRPV6Cav2.3MCUATP2C1Calm1Kcnk5HSPa1aActb
Genes (15): ORAI2, RYR2, STIM1, ATP2C1, ITPR2, TRPV6, ORAI1, TRPM5, MCU, P2RX7, ATP2B1, ATP2A2, TRPC1, CACNA1E, TRPV4
